Paper: PMC11403941
Gene lists read by software from the paper's tables and supplementary files (Rummagene). Names were converted to human gene symbols, whatever the organism studied; row order is not kept.

Column: 12967_2024_5623_MOESM1_ESM.pdf-26-Unnamed_0
Genes (13): AIF1L, BLOC1S3, CNKSR1, IGSF21, NIT2, NLRP6, NPPB, PIMREG, ROBO1, UBE2C, UHRF1, UPP1, ZNF746

Column: 12967_2024_5623_MOESM1_ESM.pdf-30-Unnamed_0
Genes (5): DNM1L, HOPX, PLA2G2A, SYCP2, TPCN1
